Paper: PMC4559569
Source: Rummagene, which extracts columns of genes from supplementary tables. Genes are given as human symbols even where the study used another organism, and not in the table's order.

Column: 10549_2015_3545_MOESM1_ESM.docx-0-Gene
Caption: Supplementary material (DOCX 45 kb)
Genes (140): FLCN, NTRK1, DICER1, WAS, GATA2, RBBP8, RAD50, HRAS, RUNX1, FANCI, TSC1, RECQL4, PALLD, FGFR2, PTCH1, AXIN2, BARD1, BMPR1A, FANCD2, ERCC2, EZH2, MSH6, FANCB, FANCE, PALB2, SDHD, PRF1, PDGFRA, PHOX2B, SLX4, FANCL, WRN, PMS2, STK11, MET, PRKAR1A, HOXB13, RPL5, FANCG, FH, MSH2, CYLD, HNF1A, XRCC3, RET, RAD51D, RPS7, CDC73, VHL, GATA1, BRIP1, NBN, FANCF, ATR, TSHR, GPC4, FANCA, POLD1, SDHAF2, ALK, HNF1B, CDKN1C, ERCC3, SDHB, MUTYH, FANCM, DKC1, GPC3, MAX, CHEK2, BRCA2, RPL11, BAP1, RHBDF2, PTEN, NOP10, SDHA, CDKN1B, DIS3L2, RB1, CDKN2A, MLH1, SMAD4, POLE, MLH3, RPS17, CDH1, FANCC, POLH, TP53, EPCAM, ABRAXAS1, ERCC5, CYP17A1, GEN1, SDHC, MEN1, SBDS, BRCA1, RPS10, ERCC4, XPC, TINF2, PTCH2, XPA, TSC2, WT1, BUB1B, RAD51C, MRE11, SMARCA4, SMARCB1, PMS1, DDB2, RPS26, KIT, MPL, TERT, RPL35A, CEP57, LMO1, MITF, NF2, CEBPA, XRCC2, EXT1, SMARCE1, SCG5, CDK4, TMEM127, RPS19, GALNT12, RPL26, SUFU, ATM, NHP2, APC, EXT2, NF1, RPS24
